Gene lists read by software from the paper's tables and supplementary files (Rummagene). Names were converted to human gene symbols, whatever the organism studied; row order is not kept.

Genes (62): NFATC3, NT5C2, FKBP5, PCED1A, NES, CORO7, NOTCH2, MYLK, NAGLU, LRRC8C, OPA1, FAM53B, PCNA, NUDT3, PDCD6, PLAUR, NAT9, MADCAM1, PARK7, NPHP4, NT5DC1, OR10Z1, NUP98, PRKX, POM121C, P2RX7, PBX3, NAP1L4, PRR12, PHF2, NDUFV2, LRCOL1, RAPGEF1, PITHD1, MTA3, JAK1, NHS, NDUFA11, NFX1, NUDCD3, NEMF, NKG7, MPEG1, PSMC5, PCDH9, PDPR, NGEF, GSN, RANBP10, SHISA5, PLEKHO1, MAP4K3, NYAP1, PCDHGB3, PARN, PAQR5, OPTN, PSMG1, PIGL, PIK3AP1, SLC6A6, PCGF6
Column: supp_gad.262170.115_TableS1_Translocation_and_control_genes.xlsx-Translocations_gene_74_cont_100-control_gene68
Caption: Supplemental Material

Genes (60): PFN1, NPEPPS, RASSF5, MTMR7, NEK6, NBL1, PPFIA1, ATP6V0D1, PDCD2, OSBPL8, PTDSS2, NEU4, CLIC4, NME3, CIAO3, ATP6V1C2, NPAS2, PIGG, PMP22, PDSS1, PRPSAP2, PIGU, MPZ, OR1D2, MAST4, NIN, NUDCD1, PARD6G, DGKZ, PIP4K2A, PCDHGB4, PLP2, LRRC3C, PARP4, MAGEL2, NAT10, PCM1, PABPC1L, NFX1, ADGRG1, NFYC, PDGFA, PCBP2, OSBP, NUMB, NINL, PLIN2, PAFAH1B1, RAPGEF1, NUDT3, PYCR2, LRRN1, MYOF, NET1, LYN, NPM2, PILRB, OSBP2, PDXDC1, NEURL4
Column: supp_gad.262170.115_TableS1_Translocation_and_control_genes.xlsx-Translocations_gene_74_cont_100-control_gene69
Caption: Supplemental Material

Genes (62): PCDHGB5, PADI4, NLGN2, CMTM7, NPR2, NPEPPS, NUFIP2, PMS2, LRRN4CL, RAB13, MYO1D, OSBPL9, TUBGCP2, PAK2, POGK, PAAF1, PIP4K2B, PBX1, MSTO1, PDCD5, NBR1, GSE1, PDGFB, NUP214, NBL1, MBNL3, PIK3CD, OR1D5, NOG, NTM, NUP205, MAPK8IP2, AP3D1, PIM3, RBM19, MAP2K4, PHC2, PCMTD1, NFYC, NPR3, RERE, NAV2, FNBP1, PPP1R16B, PCMTD2, MITF, NEURL3, PLAGL1, PSEN1, NFKBIZ, PDE7A, PITPNC1, NUMB, PNMA1, KDM4B, QSOX2, NUP98, PCDHGA11, PTS, NKAIN1, NHEJ1, NDST2
Column: supp_gad.262170.115_TableS1_Translocation_and_control_genes.xlsx-Translocations_gene_74_cont_100-control_gene70
Caption: Supplemental Material

Genes (62): PHF2, MFRP, NOXA1, PCNX1, PURB, NKTR, PAFAH1B1, JUP, PHF12, NCDN, NR2C2, PMS2, OXCT1, PPM1H, RNF167, NUP210L, NANOS1, PITPNA, NKD1, POLD2, OR1E1, NUP133, NINL, RFX2, OLA1, LRRTM1, NPM1, PLCG2, CYTH1, CELF2, PAFAH1B2, PPP2R5C, IGF2BP2, PDIA3, PDCL, RABL6, CRAMP1, NPR3, PKP3, NQO1, MCM9, GATB, NUP160, MRTFB, NIN, NFATC4, NUP93, NHEJ1, PHIP, PCDHGA8, NDUFA7, PTK2B, PCDHGB6, MYO1E, NPM3, PPDPF, MAP3K4, PKM, POLR2C, PASK, PARP4, PCDHGA11
Column: supp_gad.262170.115_TableS1_Translocation_and_control_genes.xlsx-Translocations_gene_74_cont_100-control_gene71
Caption: Supplemental Material

Genes (59): NRDC, PHKA2, PPM1F, MIOX, URGCP-MRPS24, RNF216, PANK2, PDIA6, OSBPL10, PBX1, POLR2G, NR2F6, PFKM, NDUFA11, NRP2, PRKAG2, NDUFB7, PTPN9, PHACTR4, RARA, POLR2D, MCTP1, OPA1, PDHB, NCALD, NT5C, PCSK7, RNF181, PLA2G6, NOL11, OR1E2, PLIN4, PPP1CA, NSMCE1, NMNAT3, LTA, RAP2B, PICALM, NR1I3, PCDHGB7, OXR1, PMF1, NR2C2, PCDHGA7, PPP2R5C, NUP98, NOS1AP, PRKCH, MBTPS2, NUP153, PAK2, PDE4B, PCDHGA9, ETV6, RNF144A, GRAMD4, NGFR, PPARA, NUP214
Column: supp_gad.262170.115_TableS1_Translocation_and_control_genes.xlsx-Translocations_gene_74_cont_100-control_gene72
Caption: Supplemental Material

Genes (61): PAK1, PDE1B, WDR1, OTUD7A, OSBPL8, POLA2, POLR3GL, MSANTD1, NT5DC2, NEDD4L, NSD1, BIN1, RNF216, NUB1, PCDHGA8, NAT8, MEF2A, MCM9, PPP1R15A, PARL, NRIP2, NUP160, PCSK6, NIN, RPL10, PAWR, NDUFS7, NOL10, PRKX, POLDIP3, OSBP2, PEMT, NPAT, OLFM2, PI4KB, ESYT2, PDE7A, PKN2, NKPD1, NUCB2, PPP6R3, NUDT16L1, OPTN, PPFIA1, RPTOR, PLXNB3, PGM1, PHF20, PPIB, LY6G6C, EVL, PET117, MME, REXO1, PGD, RBM8A, PTPRA, OR1F1, PDS5A, PANX1, NRDC
Column: supp_gad.262170.115_TableS1_Translocation_and_control_genes.xlsx-Translocations_gene_74_cont_100-control_gene73
Caption: Supplemental Material

Genes (58): PPP1R16B, POLR1D, PROM1, PRKCB, PPP2R2D, PAPPA, RBMX2, NUP214, PXK, PHKA2, NDUFS8, PHLDB1, PCSK6, PAQR5, PDZD8, NUDT18, MCFD2, POLR2F, NPEPPS, PEX19, OSBPL9, OPRL1, PRPSAP2, PCDHGA9, MSLN, NHLRC1, PODNL1, JADE1, NTAN1, MEMO1, NPAT, PARN, MND1, PDPK1, PPP1R35, RREB1, PLXDC2, PARL, NT5C2, NUDC, RNF123, POGK, PLEKHM2, NMRK2, PPP1R15A, PELI2, PIGG, OSBP, SPG7, PCMT1, PDE9A, NFKB2, MLLT10, MCMDC2, RPL12, NUCKS1, PBX3, NR6A1
Column: supp_gad.262170.115_TableS1_Translocation_and_control_genes.xlsx-Translocations_gene_74_cont_100-control_gene74
Caption: Supplemental Material

Genes (60): OR1I1, NINJ1, PI4K2A, NOTUM, PDIA5, PELI2, RFTN1, SDHA, PRKAG2, PCDH9, PPP4C, MBOAT4, RPL13A, RDH14, SEC14L1, PIK3AP1, OXCT1, PPP1R1B, PNKD, NOL4L, PER2, POLR2A, PHACTR4, PDS5A, PIP4K2B, NPTN, MKLN1, PAX5, PITPNM2, LY6G6F, NUCB2, MSX1, PRDX2, PPM1G, MPPED2, PGRMC1, PARVA, PRKCH, NKX3-1, NUDT3, PPA2, POMZP3, MEF2A, RNF130, SAE1, NFKBIE, PBRM1, PAFAH1B1, NRF1, OAZ3, PDE9A, OSBPL7, PRDX1, NUDT22, OCIAD1, NUDT5, PITPNM3, PARP14, RPS6KA1, PRR14L
Column: supp_gad.262170.115_TableS1_Translocation_and_control_genes.xlsx-Translocations_gene_74_cont_100-control_gene75
Caption: Supplemental Material

Genes (60): SFI1, PLB1, NSMCE1, MSANTD3-TMEFF1, NLGN2, JADE2, PQBP1, PFKFB4, RPL21, NTN5, OR1L6, PAK2, PARP15, PFDN1, NICN1, PRCD, PHC3, PNPLA7, OS9, PRR5L, LY6K, NKX6-1, POLE, OXR1, NSMCE2, RUNX3, PIN4, PHACTR4, PPP1R12A, PIP5K1A, RASSF3, OGT, GNB1, NUMB, PCDHGA8, NUDT3, PCM1, MEGF9, MYBPH, OGFOD2, PAM16, PLXNC1, PPP2R1A, PAG1, PCDHA9, PRKCQ, PRKCE, PHF5A, OGG1, PCGF5, SEC14L1, PRDX3, KMT2C, PRDX5, MDC1, PPT1, PIP4K2A, PEBP4, PPIE, NR2C2
Column: supp_gad.262170.115_TableS1_Translocation_and_control_genes.xlsx-Translocations_gene_74_cont_100-control_gene76
Caption: Supplemental Material

Genes (58): PRKAB1, PROC, PIK3R1, PITPNA, OR1M1, PALLD, PTK7, PLEKHA7, MTMR7, MNAT1, PAIP2, ARID1A, PLPBP, MYCL, NPPA, OSM, NOC2L, PRR5L, PARN, PANK4, NUP153, PLAGL1, NUP133, PHLDB3, PCSK6, PRKDC, MAB21L2, NSD1, PIGH, NINJ1, MYOC, TP53BP1, PARL, PARP9, NXPH4, PPP1R37, PLEKHA6, PRELID1, PRPF6, RPL19, METAP1D, PDS5A, NSUN6, PINX1, OTUD4, PPM1H, PPP3CA, SFSWAP, PHACTR3, PKD1L1, PHKB, PRR14, ASMTL, RCOR1, OXSR1, SBF1, POLR3E, PCNX1
Column: supp_gad.262170.115_TableS1_Translocation_and_control_genes.xlsx-Translocations_gene_74_cont_100-control_gene77
Caption: Supplemental Material

Genes (59): PARK7, PRKAG1, MAGEA8, NYAP1, RPS6KA1, PROM2, RPL23A, PAPOLA, MTMR8, SFXN5, PIK3C2B, PANX2, SETD1A, SH3BP5, ACO2, RERE, PARP4, PSMB10, PITPNM3, PITHD1, NKIRAS2, PRKACB, OR1N1, OXLD1, PITRM1, PPP1R10, PRG2, NUP153, PMM2, PRPF19, PELI2, NOL6, OVGP1, PIP4K2A, PTPRE, PLB1, MYEOV, PLXNA2, PRPF8, PPP2R3B, MON2, NSUN6, PLCE1, NUP133, PALM2AKAP2, PPM1H, RPUSD4, PDE4B, PROM1, USP48, PTPA, P4HA1, METTL8, PPP2R5C, NUP98, PTPN9, PARP15, PICALM, PCCB
Column: supp_gad.262170.115_TableS1_Translocation_and_control_genes.xlsx-Translocations_gene_74_cont_100-control_gene78
Caption: Supplemental Material

Genes (59): PPARD, OPLAH, PPP5C, NAGS, PAFAH1B1, PLIN2, NBPF4, PDE7A, RPL27, NUP160, PPP6R3, PCYT1A, BCL2L1, PBRM1, RFFL, PLEKHA6, MPP7, PCK2, PLPP4, PRPF40B, PLEKHA2, PARP4, PPARA, NTHL1, MFSD8, PSME1, PRDM2, SIL1, HUWE1, OR2A2, P2RY11, PLA2G4C, NUDCD3, PCNX4, PATL2, PMP22, PRSS36, PSAP, SH3BP5, PIK3R6, PSPC1, PITPNB, PRPF19, PIK3R1, PSMA7, PRKAR2B, NMRAL1, SAP30, PCNX2, PAWR, PRKCZ, PRPS2, PARP1, RUNX3, OPN1SW, PHACTR4, SETD1B, RAD54L2, MYO16
Column: supp_gad.262170.115_TableS1_Translocation_and_control_genes.xlsx-Translocations_gene_74_cont_100-control_gene79
Caption: Supplemental Material

Genes (61): PRICKLE2, RPL29, PKNOX1, RNF144A, RANBP10, NAT16, PDP2, RCAN1, PSMB3, NTMT1, PCNX3, MSH3, PRKCH, PPARD, PTPRA, PPARGC1B, SLC23A2, PDGFC, PLEKHH1, PAK2, MARK3, OR10AD1, DNMT3A, MC5R, PDE6D, PIKFYVE, PDE8A, PMS2, PKD2, MGAT4A, MYO9A, PBX3, NUP214, NUP133, PPP6R2, PNP, PBX1, OR2A5, SIPA1L3, LPAR1, PFDN1, PRUNE1, PCBP2, NOC2L, PLEKHA7, PTGS1, SGSM2, PDF, PRKG2, PIP4K2A, PSAP, PRR5, PSMB6, PSCA, POLE, PRKAR2A, PTMA, ATP6V1E1, OSGIN1, PCCB, NCR3LG1
Column: supp_gad.262170.115_TableS1_Translocation_and_control_genes.xlsx-Translocations_gene_74_cont_100-control_gene80
Caption: Supplemental Material

Genes (60): PSMC3, PPARGC1B, NECTIN1, RAPGEF1, SLC37A1, PDK2, DNAJC7, PSMB5, SLC38A10, PARL, SLC23A2, MIPEP, PCMT1, SDHD, PLBD2, PGBD2, PLAGL1, NFKBIL1, NUP98, NUP153, PRLR, NOL6, NUDT1, NCCRP1, PDXDC1, PUM1, PGAM2, PRRC2C, PCDH9, SH2B3, NBEAL1, RPL38, P2RX6, RIN2, NUP93, PLXNA2, PRKCB, PSD, PTTG1IP, PPP2R1A, PIP5K1B, SLC66A2, ADGRL3, PRKCQ, XPO6, PCCB, RNF216, PTGES3L-AARSD1, PSMD13, PCMTD2, PDE8B, PDGFD, POLR2D, PLXDC1, OR2AT4, MTHFD2L, PKN2, POLR2B, PTMS, POLA2
Column: supp_gad.262170.115_TableS1_Translocation_and_control_genes.xlsx-Translocations_gene_74_cont_100-control_gene81
Caption: Supplemental Material

Genes (59): RAB3IL1, PGM1, PVR, MYO9A, PDS5A, AFDN, PRDM11, RPTOR, PSMD1, OR2F2, PTPRN2, RASSF5, NRGN, PHC3, PCNX1, PLEKHM1, PPP5C, NIPAL4, PLXNA2, PSMC5, POLR3GL, PDLIM5, RALY, PTPRCAP, PPA1, RASGEF1A, PLAGL1, NFATC3, NUP160, PDPR, NEK1, SLC41A3, PRKD2, POGZ, RAB5C, PRKCH, POLH, LRGUK, RBM20, SH2D3C, COXFA4L2, POLN, PHF7, PDLIM7, PDCD1, IFFO2, NUDT16, PDE6D, OR11L1, RPL7A, NVL, RAB10, PSMD13, PRKDC, PHF23, RREB1, OSTF1, PARP14, PTGES3
Column: supp_gad.262170.115_TableS1_Translocation_and_control_genes.xlsx-Translocations_gene_74_cont_100-control_gene82
Caption: Supplemental Material

Genes (59): PPIG, RAC1, NLRP7, SCD5, POC1B, POLR2B, PCMT1, RFX2, PRDM15, SLC7A1, PTBP3, RABEP1, DISP3, PHF11, OR2S2, PPARGC1B, RPLP0, NARS2, PYCARD, NES, OSBPL1A, LRP2, PXMP4, TMEM94, PGD, PSMD8, PAFAH1B1, PEAR1, POLR1A, PRPF38A, NEK11, PRRC2B, PRCC, PSMD2, PALS1, PRKCQ, MIA, SAE1, INTS3, SLC25A28, OR1L8, JADE3, OGFR, PTPRU, PLCL2, PDE4B, PHF14, RUNDC3A, NUP93, PDLIM1, PMS2, SH3BP2, PLEKHJ1, REEP1, PDLIM4, PELI2, ATXN7, PROM1, RGMA
Column: supp_gad.262170.115_TableS1_Translocation_and_control_genes.xlsx-Translocations_gene_74_cont_100-control_gene83
Caption: Supplemental Material

Genes (60): PYCR2, JADE1, NEUROD2, ESYT2, NPR2, NBAS, OSBPL3, RGS12, PGF, SAP130, PHF21A, PDXDC1, SGSM2, PTEN, PPP1CB, PSMD3, OSBPL7, PHACTR4, RBBP4, RNF216, RFX4, PHF13, PRKAG2, RPLP1, PTPN5, PDE7A, PODXL2, SLC8A3, PLK3, SCML4, NUP98, PNPO, SLIRP, OR1Q1, PPFIBP2, MSANTD3-TMEFF1, NTMT1, PSMD7, LRRC7, OR2T11, RBM6, PXDN, SUPT6H, PSKH1, RAB34, PFDN1, POLR3A, RBM14-RBM4, PYROXD2, PKM, PAK1, PRKDC, PIGU, SCARF2, PSMA1, NFIA, PPFIBP1, PRPSAP1, PLOD2, SH3TC1
Column: supp_gad.262170.115_TableS1_Translocation_and_control_genes.xlsx-Translocations_gene_74_cont_100-control_gene84
Caption: Supplemental Material

Genes (58): PRRC2B, PPM1H, PAK2, ADGRE2, PIP4K2A, PTPN12, RAB11FIP4, OSTF1, NUDT1, OASL, RBPMS, SLCO3A1, RABAC1, OTUB1, RGS6, AKT2, PLEKHM3, RPS11, RCC2, RREB1, PLXDC2, SPTAN1, OR2T2, SCN1B, PTGER2, OR2A7, MTHFS, RGS3, POFUT1, PRKX, NBPF9, PDGFC, PHIP, PPM1G, POLR2F, PHOSPHO2-KLHL23, SCD5, PIK3R1, NOTUM, PPP2R5A, PRELID3B, RBM14-RBM4, PTPRE, PPP1R2, PPP1R13B, SLC12A7, NLN, MMP9, POM121C, PSPC1, PI16, PLSCR3, LRRTM3, PSMD4, PTK7, PROM1, PTPRU, SERINC5
Column: supp_gad.262170.115_TableS1_Translocation_and_control_genes.xlsx-Translocations_gene_74_cont_100-control_gene85
Caption: Supplemental Material

Genes (59): NCOA2, RNF130, PSTPIP2, NPHP1, NUB1, PPP2R1A, SLC19A1, RAB44, POLR2J2, PDGFD, PTGER4, PSME3, OR2T27, RALGPS1, NECTIN2, P4HTM, RPH3AL, SNX29, PI4K2B, PPP1R12B, PPP1R14C, PMS1, LSAMP, SFI1, PTPRC, PPP2CA, NUDT16, PTK7, SEMA3G, POMC, PPARA, PICK1, PARL, MTMR7, PPP4R1, NPAS4, PCGF3, RGS10, STK10, RPS14, POLD4, SEC14L1, RASGRF1, PSPC1, SNAPC5, PAK1, PIKFYVE, PHKB, SASH1, MSX1, RAB1B, RFTN1, RBM4, PKD2, PIF1, PAFAH1B1, PPP2R5E, OXTR, REPIN1
Column: supp_gad.262170.115_TableS1_Translocation_and_control_genes.xlsx-Translocations_gene_74_cont_100-control_gene86
Caption: Supplemental Material

Genes (58): PPP4R2, PIAS1, MTRF1, PDZD9, PRKCE, RHBDL3, RHOU, SLC66A2, PRKAA1, PARN, RHOA, STK24, MT1H, RHOB, PLAGL1, QRICH1, POLK, RPS16, PXDN, PDHX, SEL1L3, PXN, SFSWAP, PTPN18, PARP10, SFXN5, PITPNB, PPT1, PIP5K1A, SLC27A1, TBC1D14, POLR2L, NDUFAF2, RNF130, PPP6R3, PTPRA, POLR3E, RABGAP1, PTPN11, NPTX1, SARDH, RAD23A, PIP5KL1, CD44, RBM15, SEZ6L, NR6A1, PPIP5K1, ORAI1, OR2T33, OR2T29, RABEPK, SEMA6B, RBM5, POMZP3, PRRC2B, LYPD6, PIK3R2
Column: supp_gad.262170.115_TableS1_Translocation_and_control_genes.xlsx-Translocations_gene_74_cont_100-control_gene87
Caption: Supplemental Material

Genes (60): NR2E3, SLC25A42, PPA2, NECAB1, PARP3, RBM22, ORMDL3, PARP4, MSN, PKDCC, PIBF1, OR2T3, RANBP1, PKIG, PRCC, PYGB, POMT2, PPAN, PRDM2, PPP6R3, PARP15, RPS10-NUDT3, RALY, SNRNP27, SMARCA4, NSF, PKD2, SGSH, RNFT2, SLC35E2B, PITPNM1, PIPOX, SFXN5, RCAN1, OR51I1, POP4, RAB31, TBC1D14, MXI1, SH3BP5, SERGEF, PPM1H, RCN1, RNASET2, PHC3, PPP2R1B, MAOB, PLEKHB2, RAB5B, PTPN9, SH3RF2, RPS18, PUM1, RNASEK, THAP12, PTPRJ, TBC1D22A, RHPN2, RASA1, RABL2A
Column: supp_gad.262170.115_TableS1_Translocation_and_control_genes.xlsx-Translocations_gene_74_cont_100-control_gene88
Caption: Supplemental Material

Genes (59): RANBP10, QSOX1, RIMBP2, OR2T34, SLC38A10, SKOR1, RABL2B, PRP4K, TBC1D22A, PLAAT4, PKP3, TCF7L2, PPP1R12A, PTPRA, POU2F2, SLC5A10, RBM20, PBRM1, NAA16, RBM15B, OTUB1, PPM1D, PLA2G10, RDH11, MAP2, NXPH3, SNRPE, LOC391322, RPS6KA2, SETBP1, NUBPL, RBM8A, OR52B6, PPM1M, RFX8, PSAP, NEDD4, PREP, PICALM, RAD54L2, PHF14, SLC20A2, RPN1, PCK2, PLEKHB2, SH3BP5, PPP1R10, PXN, PPP6R3, MACROH2A1, PAXIP1, RPS19BP1, PLAGL1, PRCP, SHC3, RB1, RAB10, PKN3, RSU1
Column: supp_gad.262170.115_TableS1_Translocation_and_control_genes.xlsx-Translocations_gene_74_cont_100-control_gene89
Caption: Supplemental Material

Genes (59): REPS2, PPCDC, RPL10A, PCCB, PIGK, MAPK10, SAMD4A, PSIP1, RABEP1, RHOU, RAD51D, RBM42, SIPA1L3, PAF1, RBM14, PRDM10, PLA2G4B, RASSF2, TBC1D2B, RNF114, PPP2R3C, NEK1, PRKCH, RPS8, RUNX1, OR52N2, RPS24, RFX7, PLCD3, GATD1, NAA35, ARK2C, POGZ, SLC12A8, PBRM1, MYADML2, STK40, PRKAR2B, RIN2, RBMX2, PRKCB, QSOX2, OR2T35, SLC39A11, PPP1R14B, PM20D1, PBX1, NUP62CL, TMCO4, RHOA, NXPH4, SLC9A1, PTGES3, SNRPG, SETD3, PHF20L1, SLC43A2, PSMA1, PPP1R3B
Column: supp_gad.262170.115_TableS1_Translocation_and_control_genes.xlsx-Translocations_gene_74_cont_100-control_gene90
Caption: Supplemental Material

Genes (60): SLC23A2, RBPMS, PHF21A, PRAF2, PRKAR2A, SLC7A5, RPS6KA2, TMOD1, OPHN1, PIK3C3, PLEKHH3, RAB11FIP3, PPP6C, SRRD, RUFY4, MYBPH, PAFAH1B3, PRKCH, SNX8, RNFT2, MARK1, REC8, PUM1, PCBD2, RPL31, POLR2B, SLC13A3, PDK2, SCOC, RPS3, RALY, SLC4A5, PPP2R3C, EIF3L, RASSF5, PCCB, SLC26A1, RPL18A, PRKCQ, RAD52, PRKG2, PSMA3, CIMAP1A, PCDHB14, SDK1, RGCC, RICTOR, RRAGA, PPP1R3F, SFSWAP, TBCE, RAC1, NF1, OR2T5, PLCB3, NAPEPLD, PCGF5, RBM23, PMEL, ZC3H7B
Column: supp_gad.262170.115_TableS1_Translocation_and_control_genes.xlsx-Translocations_gene_74_cont_100-control_gene91
Caption: Supplemental Material

Genes (57): PLEKHG2, NFAT5, PPP1CB, SRSF8, MCF2, PARP10, SDK2, SCAMP2, RBM10, RBM6, RYR1, PTP4A2, PPP6C, SH3KBP1, OLIG2, MIDEAS, RIT1, ROCK1, PCMT1, OR2V1, NARS2, PRR11, MYEOV, PLEKHN1, PRRC2C, TNS3, RAB10, PCCB, PRKDC, SLC14A2, S100A4, RPN1, TMEM181, PNOC, PRCC, OR2L13, SMOX, PDXP, RPTOR, SLC29A4, SLCO3A1, RNF103-CHMP3, RANBP10, RBX1, PRKCQ, PRMT7, SIK3, PIKFYVE, PHKB, RAD54L, PCGF5, PRSS21, RPL28, STARD8, SLC37A3, RELA, RALB
Column: supp_gad.262170.115_TableS1_Translocation_and_control_genes.xlsx-Translocations_gene_74_cont_100-control_gene92
Caption: Supplemental Material

Genes (59): PLIN4, PPP2R5A, RRBP1, PLEKHG4, PROM1, PKN2, RBM14-RBM4, RBFA, RPS6KA3, RNF130, PTGES3L, TOM1L2, RHOC, PRPF3, PIAS1, SIL1, SDHA, NKAIN2, SNX29, PARP3, PRKDC, RPS24, SCN5A, S100A9, STK32C, NECAB1, OR2V2, PPP1R14D, SAMD4A, RYR3, ME1, PRUNE1, RPL36, RPAIN, RAD23B, PPTC7, SLC39A14, RAB6A, PDE4DIP, RANBP3, PEX10, RAB24, SLC1A2, PCGF5, SMPD4, MYOG, PDS5A, PACRG, RBPMS, TAF13, SLC4A11, RCN1, RGS10, SGK1, TMOD1, PRR14L, RPH3A, PSMA1, PF4
Column: supp_gad.262170.115_TableS1_Translocation_and_control_genes.xlsx-Translocations_gene_74_cont_100-control_gene93
Caption: Supplemental Material

Genes (60): PLOD3, RPS6KA2, TNS3, PTGES3L-AARSD1, RBM4, PPP4R1, SLC41A3, RNF169, MAPK8IP3, GATB, RPL8, RPUSD4, PRPSAP1, SIN3A, SH3PXD2B, PRTFDC1, TAGAP, NME7, NCCRP1, PCYT1B, SEC14L5, PGAM5, PSPC1, TRAK1, TAF4, PLIN5, PSMD1, RAP1B, RSL1D1, SLC35F3, SCAF8, RANGRF, SCAMP3, RIC8A, SNX30, SLC4A3, SERPINB6, PGAM4, PKP4, SFI1, PSEN1, MEGF10, RAF1, PPP1R3F, PIBF1, PAG1, RCOR1, RGCC, PXMP4, SPOCK2, SLC9A7, PRPSAP2, NLN, SCML4, RIPK1, OTX1, PELI2, RFC5, PCIF1, RANGAP1
Column: supp_gad.262170.115_TableS1_Translocation_and_control_genes.xlsx-Translocations_gene_74_cont_100-control_gene94
Caption: Supplemental Material

Genes (57): PTPRA, PSMA1, MEIS2, RNF167, RPS15, RALA, OR2Y1, RILPL2, PTPN23, SGSM1, SMTN, PIGK, PLCL2, PFDN1, URAD, SLC7A1, RFTN1, SLC7A14, RMND5B, PRR14L, NCR3, SCN9A, TOM1L2, OVOL1, TEX30, PLK5, PLXNA3, PDAP1, RNF4, PRPSAP2, SLC23A2, SPRED2, TBC1D16, PPP4R2, PALLD, SRC, SF3A1, NME8, SCD, SDR39U1, RASSF7, RASSF5, PSPH, PTBP3, S100A10, PGAP3, RSU1, PDE4DIP, SERINC5, RBBP6, SHB, HSPG2, RBM5, SMARCA2, TRAPPC10, SGK1, SAMD4A
Column: supp_gad.262170.115_TableS1_Translocation_and_control_genes.xlsx-Translocations_gene_74_cont_100-control_gene95
Caption: Supplemental Material

Genes (60): TCF3, SHB, RAB29, TBC1D2, PYGB, P2RX2, SLIT3, PUM1, NEUROG2, PTPN12, SLC18A2, PIK3C2A, RBM10, SLC22A23, SEC61A1, SS18L1, SFMBT2, RNF144A, PHACTR4, SLC41A3, PROX2, OXR1, RPS2, PSMG2, SENP6, NOL10, PLXNB3, RNF187, RBL2, SP6, RUNX2, SAP18, TRAK1, PDSS2, OR2Z1, PDXP, PLOD2, SLC24A4, TRAPPC12, PIGQ, RNASET2, SGK1, PAPSS2, RALBP1, SMARCC1, RNF122, RNF114, ST3GAL3, SEPHS2, RFNG, PGM1, PUS7, SLC8A3, RRP1B, PSEN1, PLPP6, MET, PPP6C, THG1L, POLM
Column: supp_gad.262170.115_TableS1_Translocation_and_control_genes.xlsx-Translocations_gene_74_cont_100-control_gene96
Caption: Supplemental Material

Genes (56): MGAM, SLC3A2, PPP1R3D, SERINC3, RPS21, PUM2, PYROXD2, PEA15, PWWP2A, THYN1, TRAM2, TRAPPC9, PIK3C3, RBM25, RAB10, SUFU, RTF1, SHANK3, RNASEH2C, RNPS1, PHACTR4, SMOC1, PSMB2, SH3PXD2B, RNF10, PRPH2, NPAT, PLXDC2, RPL10, PELI2, PARD3, SLC22A23, PAEP, ST3GAL4, OR3A3, POLRMT, SLC7A1, SPDEF, SLC24A4, TFEB, PSPC1, PIK3R2, RABIF, SND1, SELENOW, SLC9A8, PARP8, SENP7, SLCO2A1, NKX6-1, SHROOM4, SCHIP1, RPS6KA1, PIP4K2A, RNF216, PRCP
Column: supp_gad.262170.115_TableS1_Translocation_and_control_genes.xlsx-Translocations_gene_74_cont_100-control_gene97
Caption: Supplemental Material

Genes (57): SNRPN, PMS1, PARD3B, RPA2, RBM39, RPS28, SVIL, PIN1, SQOR, PSMD11, NSF, NMUR1, RUFY1, PALM3, RAB44, PITPNB, SMARCB1, MYO9B, PSMB7, PSTPIP2, RABEP1, SDHD, PBX3, SLC8A3, RRBP1, SCMH1, SLC25A5, SERPING1, PROCR, RNF26, OR4D11, PXK, PIK3CA, TRERF1, PHF20, PRSS54, SMPD3, SNTB2, PRKAR2B, SLC39A11, RCBTB1, SLC13A3, SLIT1, PEX6, SLC38A12, PGM1, RPAP1, TRAPPC10, RPRD2, RABL2B, R3HDM1, SLC16A2, STARD10, PPP1R18, LRRC18, RPL10A, TIFA
Column: supp_gad.262170.115_TableS1_Translocation_and_control_genes.xlsx-Translocations_gene_74_cont_100-control_gene98
Caption: Supplemental Material

Genes (60): RPS24, OR4D6, STX1A, PKD2, PCDH8, RAB19, RCOR3, RPAIN, SNTG2, PSMA1, DENND2B, NPAS4, NSL1, RAB8B, IFT22, PIK3CB, PGAM5, TRAPPC12, SERTAD2, PSMF1, PCNX1, POT1, SSH1, SLC22A23, MTA1, PLPP2, SCOC, PTDSS1, RIMKLB, SLC4A5, SMARCC2, SNX10, RPP25L, MID1, PISD, PTCD3, SLC35A4, SEC61B, TMEM184B, SLC24A3, S100A6, SAE1, PPP2R5B, SYTL3, PHF8, STARD3, SNTB1, RABEPK, RPL12, RREB1, SESN1, SMAD6, RBM33, PRKN, TRRAP, PRSS1, RUNX3, TLR1, RAB11FIP1, PGM5
Column: supp_gad.262170.115_TableS1_Translocation_and_control_genes.xlsx-Translocations_gene_74_cont_100-control_gene99
Caption: Supplemental Material

Genes (60): STK24, RBFA, SPATA13, PLAGL1, TM2D3, PNKD, SLC9A8, LY6G6D, RPUSD1, PPP1R1B, SAMD4B, RABGEF1, TRAPPC9, OR51D1, STRN4, RLIM, SLC4A8, SF3A3, SLC24A4, PHF1, RPS3, NPPB, SMG5, RMND5A, RABGAP1, SORL1, SAFB, HACD3, SEL1L3, RPL22, EIPR1, PDIA2, TNS1, SOBP, SCP2, PARPBP, PSMG2, SLC66A1, JADE3, PDE4D, HACD2, NSUN3, SPTB, SLC50A1, TBC1D3, PIK3AP1, RBM6, MID2, RAMP1, PLEKHG2, RBP2, SKAP2, PPA2, S1PR4, TBC1D22A, SULF2, PIKFYVE, PTER, RPL13, PRSS2
Column: supp_gad.262170.115_TableS1_Translocation_and_control_genes.xlsx-Translocations_gene_74_cont_100-control_gene100
Caption: Supplemental Material

Paper: PMC4511214 (part 3 of 3)
